Paper: PMC11967982
Gene lists read by software from the paper's tables and supplementary files (Rummagene). Names were converted to human gene symbols, whatever the organism studied; row order is not kept.

Column: pone.0320818.s003.docx-0-Protein_Name
Genes (10): PTPN11, PTGS2, PIK3CA, IL6, MAPK3, SRC, MAPK1, ALOX5, JUN, ESR1
